Paper: PMC7095867
Source: Rummagene, which extracts columns of genes from supplementary tables. Genes are given as human symbols even where the study used another organism, and not in the table's order.

Column: 101_2004_Article_654.nxml--Gensymbol
Caption: Genetische Nomenklatur (Tabellen1, 2, **3**)ACEAPOEbesseres neurologisches Ergebnis nach CPR [87]FCGR2AFCGR3AHSPA1LIL6IL10MBL2SERPINE 1TNFLTA
Genes (10): HSPA1L FCGR3A TNF IL6 ACE LTA MBL2 FCGR2A APOE IL10
